Paper: PMC11458756
Gene lists read by software from the paper's tables and supplementary files (Rummagene). Names were converted to human gene symbols, whatever the organism studied; row order is not kept.

Column: 41398_2024_3114_MOESM1_ESM.pdf-28-Unnamed_0; 41398_2024_3114_MOESM1_ESM.pdf-28-Unnamed_1
Genes (13): CREG2, IL18R1, IL18RAP, IL1R1, IL1R2, IL33R, IL36R, MAP4K4, RFX8, SLC67A2, SLC9A2, SLC9A4, TMEM182

Column: 41398_2024_3114_MOESM1_ESM.pdf-36-Unnamed_0; 41398_2024_3114_MOESM1_ESM.pdf-36-Unnamed_1
Genes (14): CDCP1, CLEC3B, EXOSC7, KIAA1143, KIF15, TGM4, TMEM158, TMEM42, ZDHHC3, ZNF197, ZNF35, ZNF501, ZNF502, ZNF660

Column: 41398_2024_3114_MOESM1_ESM.pdf-39-Unnamed_0; 41398_2024_3114_MOESM1_ESM.pdf-39-Unnamed_1
Genes (8): ANKRD37, CCDC110, CFAP97, LRP2BP, PDLIM3, SLC25A4, SNX25, SORBS2

Column: 41398_2024_3114_MOESM1_ESM.pdf-46-Unnamed_0; 41398_2024_3114_MOESM1_ESM.pdf-46-Unnamed_1
Genes (13): AK9, CD164, CDC40, DDO, FIG4, GPR6, METTL24, MICAL1, PPIL6, SLC22A16, SMPD2, WASF1, ZBTB24

Column: 41398_2024_3114_MOESM1_ESM.pdf-54-Unnamed_0; 41398_2024_3114_MOESM1_ESM.pdf-54-Unnamed_1
Genes (14): ATOSB, CD72, CIMIP2B, CREB3, GBA2, MSMP, RGP1, RUSC2, SPAG8, STOML2, TESK1, TLN1, TPM2, UNC13B

Column: 41398_2024_3114_MOESM1_ESM.pdf-71-Unnamed_0; 41398_2024_3114_MOESM1_ESM.pdf-71-Unnamed_1
Genes (15): AOC2, ARL4D, BECN1, CNTD1, COA3, DHX8, ELAC2, EZH1, MEOX1, PSMC3IP, PSME3, SOST, VAT1, VPS25, WNK4

Column: 41398_2024_3114_MOESM1_ESM.pdf-72-Unnamed_0; 41398_2024_3114_MOESM1_ESM.pdf-72-Unnamed_1
Genes (14): CDC27, CFAP97D1, DUSP3, EFCAB13, ITGB3, KPNB1, LRRC46, MPP3, MRPL10, MYL4, OSBPL7, SCRN2, TBKBP1, TBX21

Column: 41398_2024_3114_MOESM1_ESM.pdf-77-Unnamed_0
Genes (14): BTBD17, CD300A, CD300C, CD300E, CD300LD, CD300LF, GPR142, GPRC5C, KIF19, NAT9, NHERF1, OTOP3, RAB37, SLC38A12

Column: 41398_2024_3114_MOESM1_ESM.pdf-77-Unnamed_1
Genes (13): BTBD17, CD300A, CD300C, CD300E, CD300LD, CD300LF, GPR142, GPRC5C, KIF19, NHERF1, OTOP3, RAB37, SLC38A12
